Paper: PMC3638713 (part 3 of 31)
Gene lists read by software from the paper's tables and supplementary files (Rummagene). Names were converted to human gene symbols, whatever the organism studied; row order is not kept.

Column: OTT-6-447-S4.xml.xls-t-test_p-value_threshold_0_01-Unnamed_40
Caption: Health. The fold changes of genes that were upregulated in cancer are also reported (**Supplementary Table 4**)  The fold change of genes that were upregulated in cancer
Genes (1987): MTHFD1, RBM15, GATAD1, CPSF1, RTL8A, BBS4, DUS4L, CDC42BPB, CENPU, KLHL23, ARPC5, GPA33, PPP4R3A, HSPA13, DNAJC13, CDK2, CA9, XAF1, KBTBD2, EXO1, ODR4, TRIT1, DESI2, NFE2L1, MKNK1, CCDC57, PTTG1, SUZ12, HJURP, ILRUN, RPGRIP1, DRC9, USP13, MTERF1, RARRES1, ZCWPW1, SULT1A1, PFDN2, RPA3, HTATSF1, VSIG4, RAD51B, KCNN4, KPNB1, SNRPA, NCKIPSD, MISP, RHOT2, MMP1, OTUD3, CDKN3, LDLRAP1, ZNF143, UGT1A3, UTP25, UBAP2, RUVBL1, PGAP6, CHST1, OXTR, STEEP1, LHX6, USP1, MED6, PIK3R3, FAM120A, NIPA2, AGAP9, ENO2, SEC62, HNRNPUL1, RBBP7, PRPF40A, SFI1, MFHAS1, MAP3K7, TFDP2, H2AZ2, CCR1, SEC11A, SNX4, LPGAT1, CXCL8, PDS5B, TRAIP, F8A3, TBCA, SMC3, POLR2D, RNF114, BRAP, CXCL9, EML2, FMO3, ABCB7, FUBP1, SIAH1, RWDD3, RGS16, ZSCAN9, ARMC8, AKT1, RPA1, DLGAP5, IQCJ-SCHIP1, BRD2, STK16, KRT86, SULT1A3, CHERP, ACTR5, PAX5, MSH5, PPFIA1, MPZL1, MSH2, PARN, CDC73, CIT, YARS1, KIFC1, HLTF, CYP27B1, UBR5, ITGB8, HPS1, ZNF536, CDK10, PSPC1, POM121C, IL32, ZNF184, STAT5A, TJAP1, CDC14B, SUPV3L1, MB, CEP57, MELK, ELAVL1, HNRNPA3, ZBTB40, GGT1, SLC39A1, PLOD2, CD2BP2, C3AR1, NUP85, RAD23A, CSNK1G1, TAF2, MTMR14, DBR1, EXOSC2, ANP32A, DMXL2, ATP13A3, ESS2, DZANK1, CCL18, ACOT9, UBAP2L, RTF1, CHTOP, RMI1, BORA, CEP63, CRCP, SELL, PLCE1, ZZZ3, TAF5L, RASSF4, UBL4A, TENT4A, SENP6, THG1L, PPP2R5C, PPIH, FAM50B, TNNI2, RABL6, GMNN, GOSR2, AGAP4, NPRL2, RFWD3, HIRIP3, SDC4, CTSL, U2SURP, TGS1, BRF1, CTNNA1, PIP4K2C, ZFR, TAF5, FNBP1L, DYRK2, ELK4, POLQ, UBR7, IFT20, CD40, CLIC4, TOPBP1, IPO9, HSPBAP1, DERL1, NECAP2, NFKBIE, MX2, XPNPEP3, HDGF, PNN, HOMER3, SSX2IP, PPAT, GZMB, TEFM, LDLR, CCNF, AIM2, TRAPPC10, INHBA, ARHGEF2, CAMK2N1, AURKA, CHD1L, RPUSD2, SENP5, PLAUR, TAF4, FCF1, POLR1G, EEF1E1, ACTR6, DDX19A, MFGE8, EIF2AK2, MAT2B, MCCC2, EFHD2, FIRRM, KDM1A, SMC5, ESF1, RPGRIP1L, MR1, SLC30A5, CDT1, THAP10, MTAP, SMCHD1, ZNF277, NUDT4, IFI44L, TOP2A, MS4A4A, IFNAR2, VAPB, RAE1, GDF15, FN1, LMAN2L, SEPHS1, GUSB, IRF7, TFRC, ITGB3BP, HLA-F, SOX30, AP2M1, HLA-DOB, SMAD2, SMG7, SOD2, GMEB2, RBM12B, ITPKA, OGA, SYNGR3, EDC4, ATXN2, HNRNPR, CCNA2, TP53BP2, VPS45, CCL11, SERPINE1, RBM41, HMGB1, AKR1B1, IGSF6, CYP24A1, PDIA6, RECQL4, PLXNA3, PFDN6, DCLRE1A, ASB7, HOXC8, MAN1A1, EZH2, IFT70A, ANKLE2, BLM, IPO7, BCAR3, CLDN18, STMN1, PLA2G15, DDOST, SLC35G2, LYPD1, CASP4, SYNJ2, MCOLN1, ZBTB20, CIAO1, CRYBA4, PARL, ANKRD26, CYFIP2, ERI2, P3H1, MLLT10, MPHOSPH9, H3-3A, NRDC, MTMR2, SAT1, CARS1, SEC23B, RNF32, BRIX1, OLFM1, SYNM, ADAT1, DHX35, HSF2, KHK, UBQLN2, ECT2, TNFRSF10B, ACACA, CEP162, DBF4, MAML1, TXNRD1, PCTP, GOLPH3, GTSE1, PSRC1, CORT, BTG2, TEX10, EPYC, KHDC4, SNRPA1, CNPY2, RRP1B, DIS3, SLC16A1, MAP7D3, KPTN, ADAM8, CELSR3, XRCC1, TASP1, ZFC3H1, RAPGEF6, ARHGAP26, ZMYM1, PSIP1, THAP7, FNDC3B, TBCCD1, FAM168B, RPL17, STK38, FOXD1, GYPA, MFN2, DNAJC9, LIG1, CENPN, AGAP5, FBXO41, SURF2, PDE8A, CASP9, CDKN2C, DPM1, MCM5, SLC22A4, CAMSAP2, DMAC2, KCND1, PFDN1, CCNL2, UBXN7, ATP5F1C, F8A1, HERC5, KRT8, SS18, SYNE2, INTS7, IFT25, DSG2, GSDMB, DSCC1, SLC16A3, CCL27, SLC7A6, TMEM184B, LCAT, NPTX1, ARHGAP4, SS18L1, VNN1, EHHADH, IGF2BP2, KIF2C, LASP1, SLC25A36, HMGN2, N4BP2L2, PJA1, ATF5, RUVBL2, GPATCH1, GOLT1B, SAE1, MTFR1, RAB5C, ACP1, CDKN2A, NSD2, CASP8AP2, E2F8, GPSM2, NPM1, NOL8, HMMR, CLN6, DDX39A, NCALD, PDSS1, DUSP12, PPP2R3C, PSMC4, MYO10, ANP32E, NUP62CL, KLHL24, PCLAF, ANKRD36B, E2F3, MRGBP, UGT1A6, LLPH, SHTN1, BRCA1, EIF2S2, HEXA, BFSP1, CCT8, CLCN7, UCP2, EPRS1, SLC25A5, SGF29, FLAD1, MTF2, TRIM31, H2BC5, TIPIN, ATG2A, HSP90B1, CACNG4, PSMD4, TRIM37, UPF3B, COMMD4, CD86, H2BC12L, ANP32B, LSM3, TDP2, HK3, BAG4, TUT4, IGF1R, ENTR1, CPAP, DNA2, SKA1, NUP107, POLE2, CFH, TNPO3, SHQ1, C1QB, MARK3, COL8A1, KLHL2, TPM1, STAG2, UCHL1, ANKRD10, SUPT16H, YBX1, WDR33, MAN1A2, TET3, SAV1, SRPX2, PCBP2, FGD2, GASK1B, SPC25, PUS1, SLFN12, CIRSR, POLA2, UGT1A1, PHF20L1, TNPO2, IQCB1, TYK2, ASTE1, TRA2B, ASAP2, DDIT4, UBXN2B, THEMIS2, LHX2, ERN1, CD14, IL27RA, DNMT3B, NUSAP1, NUCKS1, ZNF609, TRAF4, SMYD2, OSBPL11, CEP135, PASK, LCOR, ZIC4, KRT7, IL15RA, SLC15A2, PAQR4, SHCBP1, METTL13, SLIT1, RHCE, RNPS1, UCN, LAMC2, BAZ1B, DGKZ, BRD1, JRK, PRPS1, URI1, TAF1C, MTIF2, CENPI, NCR3, DNM1, MORF4L2, C1orf115, LMNB1, PMS1, ALMS1, CDS2, NAXD, RNASEH1, ACYP1, RNFT2, CMC2, ZBTB14, TNNT1, IFI16, EXT1, ZNF133, ZNF75D, LARP4, KIF18B, CUL2, PDE4DIP, AGPAT5, B4GALT4, EED, CEP290, CSPP1, DCTPP1, TUBG1, GART, KAZALD1, SDHD, ZNF23, AVL9, RPN2, SFSWAP, HEATR6, AGGF1, RACK1, TTC3, SURF1, NSUN3, MRS2, ADAM28, CPT1B, HEY1, CBX1, SUPT6H, ICAM1, HNRNPK, EPAS1, SNX27, ITGAM, PHIP, IFI30, LRRC14, APOBEC3B, MICALL2, ATP6V1C1, SOCS1, PTP4A3, BCKDK, TARS1, B4GALT5, TAP2, PIGK, TCAF1, ATRX, H2AC19, MSRB1, HPRT1, MCCC1, DBN1, SMS, H3C10, NEDD4, MCM3AP, MNAT1, A4GALT, MMP14, NUP50, HSPD1, CEP97, GLYR1, PLSCR1, HDHD5, MKI67, ICE1, LRRC8B, HMG20A, HNRNPA1L2, GNPDA1, SNRPG, HGS, MED7, SLAMF8, CTAGE1, MCAT, PAXBP1, PA2G4, CSPG4, MNX1, ZNF764, PTMA, POLR2H, FANCI, CALML4, ELF4, KIF4A, MORC2, TNFAIP2, CHST3, SNX29, TTF2, ILF3, DUT, NPIPB3, MAPK9, PATZ1, LRRC40, NONO, TIMM8A, NUP155, STX1A, ITPR3, IGFLR1, XRCC4, PRKAB2, KIF15, TNIK, WDR5B, CNTRL, SREK1, APOL2, HELLS, TCIRG1, TP53I11, H2AC7, NLRP1, DDX52, MEST, MAPK8IP3, GRK6, TMEM185B, FADS2, PTDSS1, LYN, DONSON, RPS6KA5, ARID4B, UMPS, PLXNA1, IQCK, EIF4EBP1, GMPS, ZNF236, MDM4, ATP2A2, ARHGAP19, DDX4, PDE6B, BBX, MCM4, TCERG1, GLB1, RFC5, YEATS2, RPL24, RASA2, SLC19A1, PTP4A2, RAD21, TLL2, NUP133, SLC15A3, LRFN4, PARPBP, ZNF696, DCP2, ASPM, FNIP1, DDX17, SLC6A8, ISG20, RECQL, CCNE1, TSFM, UGT1A8, PPP1R8, ATG3, RTN2, MIS18BP1, SUPT7L, ELF2, ARMC1, PLCG1, BTN2A2, NFATC2IP, MICB, MIS18A, RBM12, MMP9, LSM5, MYBL2, LUC7L3, NAB2, E2F1, DDX27, OGG1, DIDO1, FAM20B, CRIP1, TXLNA, ETV7, TYMS, FAAH, HLA-E, RBMX2, TCF3, LMNB2, ZNF473, ABCB6, DRAM1, PIGV, GPC3, SHOX2, PRKD3, HOXC4, ATP1B3, SNRNP200, SNRPB, FANCL, NCF2, MMD, DCAF7, UGT1A9, TTLL5, SAPCD1, DNMT1, NCOA3, NPRL3, HNRNPH1, RBL1, PTGER3, TRMT5, ATP2C1, PIK3CA, SLC25A16, COX17, HLA-B, KRR1, SMAD3, YPEL1, THOC2, PBK, SMAD5, EGFR, XPNPEP1, MOCOS, C1orf174, TAP1, ZNF771, NSD3, MTM1, FMR1, CAD, EIF5, MTMR4, DEPDC1, DDX60, NAA38, CBX5, AKR1C1, CXCL13, SRSF11, LSR, ZNF250, PTPRF, RCC1, GRM8, TMEM39B, RALY, CEP72, THOC1, ASPH, DNAJC8, RAD51AP1, TGFBI, RABGAP1L, MSL3, KDM4C, IFIH1, FXR1, CIITA, ZC3H7A, ST7, TOR1A, NCOA6, AARS1, PDCD1LG2, BMS1, SLC2A1, MAGEA2, RASSF9, PEX14, TMEM94, PTBP1, SUV39H1, NKRF, CDC7, GSDME, MID1, ICMT, SMC1A, MAGEF1, PRSS16, B9D2, LEP, LIPE, ZCCHC14, WBP11, H2AC17, HES1, ATG4B, REC8, ABHD3, ADAMDEC1, PARP2, ARL6IP1, SCML2, ZWILCH, DENND4B, ADAP1, UBD, PSMA7, KCTD5, DHX8, TSEN34, SIX1, CDC25C, ENY2, SMARCE1, NMT1, COL10A1, UBE2A, SCAF4, BUB1B, RPA2, ADAM10, ILF2, MTX1, ACTL6A, FTH1, XPO7, ECI1, RNASEH2B, SPHK2, BTN2A1, PAFAH1B3, EBLN2, TTK, PTK2, NEMP1, BIRC3, CFDP1, CENPF, TMED1, RS1, KLF12, ORC5, EAF2, KIF18A, RPP25, TMPO, PIEZO1, G3BP1, NFYC, ATR, PLAU, RFC2, WASF1, ANAPC13, APAF1, PSMB2, PARP12, SCHIP1, PSMA6, MYO7A, SLC25A14, TEAD3, SLC9A1, SV2C, DXO, QTRT2, ERBIN, TPP1, PAX8, AGO3, KARS1, PPP1CA, RADX, FOXM1, DGCR8, NCAPD2, SEC22A, SIGMAR1, CENPE, CEL, HSPA1A, PMS2, RAP1GAP2, IFT81, TLK2, MKRN3, CASK, EEF1D, COPG1, TSN, PARP16, ANAPC5, STK3, SLC30A3, PLCB3, CD84, PNKP, SNRPF, GINS1, TAPBP, LSM4, OSBPL3, TBC1D15, PDLIM3, ITSN1, KNOP1, BBIP1, ZNF232, C1QA, ZNF768, OXLD1, RAB20, ZNF205, ARFGAP3, RACGAP1, PPFIBP2, CDC42BPA, MRE11, DTL, PTER, MCM6, NAA10, PLAC8, SNAPC4, NUP205, HNRNPC, H2AC11, DENR, RBBP4, APMAP, TERF1, PAX6, U2AF1, MTHFD2, NCAPG, LILRA2, FHOD3, KDM5B, NFYA, SIKE1, MORC4, UGT1A10, PRRC2C, TROAP, CLEC2B, KEAP1, RPS6KA1, ACKR3, CKAP5, ASTN2, CHST12, FANCE, SF3A2, PAXIP1, CCDC93, ADGRG1, C5orf15, SRSF10, TOE1, LTC4S, KPNA2, ALG3, RBM14, ZFX, NUMB, MCM3, TRIO, DUS2, NUDT4B, PSMC3IP, NMI, RIN2, DBNDD2, NCSTN, TASOR, ABHD6, RNF2, GOLIM4, MRPL42, BACE2, TAF11, TMEM268, KHDRBS1, NCAPH2, ARAP3, DPYSL3, CD38, LCMT2, XIAP, KIF3C, KLHL7, ERH, CTTN, KIF26B, RRM2, RAD51, ZMIZ2, TBC1D30, MTCH1, SMC2, POU2F1, MYO19, SMARCC1, LPP, CFB, TMSB10, CDCA8, PDIA5, RNF115, TNFAIP8, MARK4, CREBBP, NUP160, ADO, AGPS, RRS1, UBN1, DDI2, SNRNP27, EFNA1, MAD2L1, ASIC1, PLK4, PDLIM7, UIMC1, CDV3, RFK, ALCAM, SULT1A4, GSTCD, FOXF2, NIF3L1, SART3, TMED9, PLA2G7, MUC4, UGT1A5, NUDT1, SOCS2, RFC3, SRRM2, LIMK1, PPIG, DSN1, PLSCR4, GOLGA8A, OMD, ANGEL1, RFC4, MAGEA2B, MED20, METTL18, POLG2, TIA1, DROSHA, WSB1, S100PBP, HPN, CDK11B, TGFA, BST2, DHX34, CBX3, KIF23, PUDP, ZNF783, SLC7A7, PPIP5K1, MOB1A, RPN1, SOS2, VASP, SAC3D1, TPST2, NTS, MDC1, TMEM97, TACC3, KYNU, SPICE1, NSL1, CUL4A, SULT1A2, DAXX, KIF11, CSTF1, SF3B1, SMARCA5, TPX2, NAA40, THOC5, DNAJB12, NAA60, PKMYT1, PRMT5, ZC3H4, SON, NCAPD3, RABIF, TOP3A, DNAI2, PPM1B, HP1BP3, FGF17, ZNF24, MX1, PRKDC, CCP110, AGL, ZNF12, FARS2, POLE, TSPAN15, TRIM45, PEX3, PYCR3, PPM1A, IFNA13, NUP42, HPCAL1, P2RX1, SAFB2, NASP, AHCTF1, RABGAP1, ZKSCAN5, SNRNP25, RAD1, ZNF45, TDG, GABPB1, KIR2DL5A, NEK4, PSMB10, CDCA3, PSENEN, PIMREG, KLHL20, MED1, PRPF4, TNFSF10, ACLY, CHI3L1, CDK1, WDR76, CENPA, KCNJ6, SUMO2, CHMP7, NBN, GSS, BHMT2, RNF44, COL11A1, SKIL, SCML1, CFL1, POGLUT2, THRAP3, CELF1, OIP5, SMARCD1, RIOX1, ARTN, TNPO1, IFI44, FZD6, YY1, ADD2, GYG1, LRRC8D, PGGHG, HACD3, TEX30, ISG15, TBC1D1, IQSEC3, EGLN3, PEX26, FAM111A, CPSF6, GPR19, HSPA14, NSUN6, LAPTM4B, DNAJC16, P2RX5, SUB1, PRC1, COTL1, P4HA1, ANKRD36, XRCC3, ZNF451, CCDC88A, CLK2, RO60, ZBTB38, BET1, ABCC5, RPS20, JTB, PANK4, ABHD11, SLC38A6, CDK5RAP1, PRR5-ARHGAP8, IGF2BP3, TDRD7, PCGF2, MUC1, CCDC15, ADNP, FANCA, MXD3, NEFL, SLC10A3, SIGLEC7, EHMT2, SULF1, AKT3, FASTKD3, NCF1, RFC1, UGT1A7, EZH1, ATAD5, CKS1B, PIR, ATXN3, HAUS5, WDR59, CDK11A, DKC1, EIF3M, RGS19, ATF7IP2, MMRN2, NF1, PKNOX1, SPATS2L, GTPBP8, CDC5L, MRPS11, DCLRE1C, TBCB, CD36, PDCD6, NADK, IFNA1, MT1F, SNW1, RAD54B, VPS13C, PBXIP1, MIIP, RANBP3, PSMB4, SLC52A2, MAGOHB, COX7A2, SP3, NDC80, DGUOK, KCNS1, POLR2G, DEK, RB1, SMC4, TNN, TCOF1, UBXN4, SRP19, PIK3R4, LSM14A, SAXO6, SLC38A7, ZNF668, PFDN4, NEK3, PLAAT1, SLC23A2, NRIP3, BIRC5, CDC45, BANP, PGRMC1, UTP6, SLC16A5, SLC35E2B, NCAPH, EMC8, ASB6, ORC6, EP400, PSMA4, TXNRD3, RAB29, BICD1, PDXK, MCM2, SLC25A44, CEP350, CYBC1, DUSP9, ABCG1, NOL4, TRMT112, SAFB, PABPN1, CSH1, PRODH, AKAP8, ATAD2, DR1, CDK16, GOLGA6L4, ADSL, SRRT, DNAAF1, CDH3, YLPM1, VDAC1, ZFP64, WDHD1, TPP2, CDC23, BRD9, TOR3A, MET, SRSF1, MICAL2, RXYLT1, MIS12, CSPG5, NQO1, GTF2E1, SNRPE, SNX10, KIF20A, KAT6A, VRK1, RNF4, CASKIN2, C5orf22, POFUT1, NAP1L1, SETDB1, BID, FN3KRP, C17orf75, MSH6, CAND1, NUP210, PLEKHG3, H2AX, FANCG, SUMO3, HMGB3, SLC2A8, H3C8, BRCC3, TWSG1, POLA1, SKP2, HAUS7, FICD, MCM10, PDCD10, TMSB15A, TBC1D31, MARF1, LBR, SETD4, UNG, SPEN, RANBP17, CFHR1, GNG5, GOLGA8B, BRWD1, DCUN1D1, TRIP13, RFX5, UGT1A4, SLC39A4, SCAF11, CSNK2A1, PARP1, SPG21, TXNL4B, TUBB, TMC5, USP8, RASIP1, MIEF1, LPCAT1, DDX11, KIDINS220, APOC1, PXN, GCNT1, TRMT61A, MBNL1, MCAM, CHRNA3, MYRF, GMPR2, STAG1, NETO2, CSTF2T, CD58, IER5, TM2D1, RNASEH2A, SOAT1, KPNA1, DAP3, MAGOH, VOPP1, NAIP, PCNT, ABCB9, OPA1, POT1, MMP12, CACYBP, SSBP1, PTBP2, KRABD4, CYP19A1, TFG, PCDH12, HMGB2, PPME1, ZNF384, SYS1, DPY19L4, USP18, FADS1, GINS2, LAPTM5, DMRT1, SMAD1, C2CD5, AIRIM, EXOSC8, GNB1, RHOC, ENOX2, H3C4, OAS1, POLD3, LMF2, THSD1, TEDC2, PSMD2, CDC20, TTF1, OAZ1, RSF1, H2AC13, TCP11L1, TTI1, SLC25A17, TAF9B, DMTF1, SLC35A5, TEAD4, PCNA, BCAT2, ASH2L, RAB15, PRUNE1, ISG20L2, TRAF5, TMEM135, DTYMK, CFAP44, APOE, SPDL1, EPHB2, HMGN1, LSG1, HNRNPL, SLBP, SZT2, ITGA6, PRIM1, AGAP6, RASGRF1, VEGFA, TMCO6, CMTR1, CEP152, ZNF200, PRKCI, NUP93, AAK1, NUP62, NEDD4L, PIDD1, HK2, PTPRN2, ZNF195, ARPC1B, CKS2, MED14, TECPR2, NLK, SIPA1L3, GAS1, TK1, CDC42, CEMIP2, H2BC9, PRR14, CHAF1A, HSPG2, MAP2K5, NLE1, KCNS3, ANKEF1, GSK3B, AHCYL2, NAA50, SYCP2, DBP, APEX2, PRIM2, NCBP2, PHTF2, SET, VAMP1, MRPL3, C3orf52, C2CD3, BUB3, NRF1, ADISSP, TKTL1, CENPQ, GNGT1, GLS, MARCKSL1, ASXL1, E2F4, CXCL1, ANGEL2, ZBTB24, HDAC9, ERP29, ELOVL5, AAMP, CBLB, STEAP3, EVA1B, USP12, FEN1, GPATCH8, CDC25A, CPSF7, ZCCHC2, AUNIP, CCNE2, KIR3DL1, NUP98, EXOSC10, ARHGAP8, DHFR, SMARCC2, SRCAP, H2AZ1, ITGA2, AGRN, BAALC, ITIH4, SLC5A3, ARHGAP44, JADE3, NOTCH3, RUBCN, CHST15, SP100, DAZAP1, CKLF, IRF9, EMC1, TIMELESS, HNRNPA1, CHEK1, MYO5A, CT55, PRMT2IP, SAP30, CDC27, ZNF224, TUG1, DDX18, MAP4K1, CTBP2, LAGE3, SRSF4, GNA12, F8A2, CENPM, SHARPIN, GOLPH3L, TPGS2, GALNT2, RPL39L, CHRNB1, CNTNAP3B, CTSZ, PRR3, TMEM106C, VDAC3, H2AC14, TOMM22, UGT2B15, RBM28, M6PR, OBI1, MLEC, H1-3, EDRF1, GDI1, CSGALNACT2, CCL19, DFFA, NDE1, HSP90AA1, ARID1A, ARPP19, SDHA, PML, ITPK1, CYBB, MBD4, SMC6, MRM2, PBX2, WRAP73, USP33, SMG5, NOP56, OGFOD3, PDIA4, NMB, RIBC2, ACD, CCNB1, KRT17, HNF1B, FAM168A, ORC3, GAD1, STIL, POM121, ZNF146, MCM7, CDIPT, TPR, KLK2, HMCES, IRF5, TFAM, SLC52A1, IDO1, SLC33A1, KAZN, RRM1, DHX9, TCF25, HSPA1L, KIF20B, ITGB1, SLC7A5, HSPA6, KIR3DL2, UBE2C, KRT19, HEY2, CEP55, DPY19L1, ZBED1, HOXD3, NSUN5, VGLL1, PIGZ, H2BC12, QTMAN, PAIP1, HOXC6, WARS1, SCO2, ACTN1, RSRC1, FTL, TNNC2, RIC8B, HEATR1, FBXO5, CDC6, IL1A, UBA2, EIF3B, CLCC1, CALU, SERP1, PIK3CB, MDK, PPT1, REEP2, ATP8A1, TP53, ZWINT, TRRAP, PPP3R1, KCTD7, LAMP3, CDC25B, TAF6, CCNB2, BAK1, NFYB, UBE2I, SPP1, MAGEB1, PARVB, RNF13, PHF3, ANGPT2, SDHB, STOM, CRHR1, ACTMAP, CCHCR1, AP3M2, PWP1, HAT1, APP, IFI6, PGP, TAGLN2, KNTC1, GTF3C3, STAU1, SREBF1, TBC1D22A, LRCH3, TGM2, RAD54L, TIMCC, MAPKAPK2, CCL20, NEK2, CEP83, NCAPG2, MDM2, ERCC6L, CKAP2, ADA, EPCAM, SHMT2, SNRPC, BCL3, MBOAT7, GABBR1, ZNF148, SIGLEC15, PACSIN2, SPIDR, IL24, TRAPPC2, TSR3, GTPBP1, SOX4, ADSS2, CHAF1B, RFX7, TMEM14A, NUDC, KHSRP, ZC3H14, NKTR, SCYL3, ALK, SRSF3, VCPKMT, SYT17, SLC9A8, HS6ST1, IKBKG, PTPN2, DCLRE1B, SPAG5, EFCAB11, SIVA1, SACS, KDELR3, TUBA1B, IDS, MGA, ECE1, CNPY3, CDK18, GRK3, ZNF76, USP48, ZXDC, DNMT3L, LGR5, BUB1, RBM25, MAPKAPK5, MUSTN1, PTPN11, BAZ1A, CARHSP1, ADAR, SMPD4, CSE1L, OSER1, APOL6, UGGT1, VWA7, FOXG1, CDC42EP4, ZNF124, H2AC18, TMEM14B, FAF2, GGA2, UBFD1, SND1, CIZ1, IRAK1, LAMA5, TMEM132A, NTM, BIRC7, PLOD1, KIR2DL4, MOCS1, H1-2, INPP5F, DCPH1, WDTC1, ATP6V1G2, EIF2S3, EIF4A2, MMP13, PCNP, HOXD4, HMGXB4, RBM34, HOXC10, C6orf62, NEFH, INPP4A, LGALS8, SRRM1, ITGB4, MLF1, CTNNBL1, MRAS, PAK2, STAT1, POLR2K, SLC39A7, DFFB, LRIF1, YARS2, PTPRH, SLC41A3, PRPS2, KIF14, MTA1, MOCS2, NXPH4, BCAP31, TARDBP, ARIH2, RANGRF

Column: OTT-6-447-S4.xml.xls-t-test_p-value_threshold_0_01-Unnamed_42
Caption: Health. The fold changes of genes that were upregulated in cancer are also reported (**Supplementary Table 4**)  The fold change of genes that were upregulated in cancer
Genes (1840): ADAMTS5, ITGB8, NAE1, POLR1B, SRSF9, CNOT1, CREB5, UTS2, AKT3, CALCRL, SAXO5, GRINA, THBD, PDLIM4, POM121C, PGM2L1, PIEZO1, WWC2, CCPG1, TGFB2, ZFAND3, DDX10, MAPK14, RPS6KA3, CBLL1, RHOQ, ESAM, CYP27B1, TPD52L1, SPARC, SMURF1, ANLN, ETV3, VRK2, PTDSS1, CDV3, MDFI, TFAP2C, DDX19A, HACD1, RUMY1, CFLAR, TCEA1, PTGIS, CEP78, DHX57, CCN1, ETV4, CUL1, MOCS2, EDNRA, TBC1D7, IL13RA2, KYAT1, SPAST, ATP7B, NAP1L1, AQP2, TSPAN5, COL15A1, PCDHB10, PLPPR4, SMARCA5, TSLIG3A, THRAP3, HACE1, MED1, SNAPC1, BBX, KLC2, TNIP3, CLPTM1L, ADCY3, SEC24D, WDR91, RCN2, ERO1A, TERF2, MYO1B, ENTPD1, PLOD1, TNPO3, LAMB1, MET, ACP3, KDR, ORAI2, APBB2, EPHX4, SNRPA1, FOLH1, SBNO2, OSGIN2, ZNF713, HSP90AB1, ROBO2, PSMD14, UTP25, LRRC42, NID1, DDIT4, FERMT2, BCL2L1, CTSH, LHFPL6, SERPINB8, CLIC4, GLS2, FIBIN, TMEM237, USP48, ELMO2, SRPRB, FRAS1, DYRK3, MMP3, CHST14, TIGAR, CSGALNACT2, JPH1, CDH13, PPP1R2, RHBDD2, KIF20A, CACNA1C, NNMT, TMCC1, FAP, PCDH17, RAB1A, TRMT11, PEA15, SPC25, CMTM7, PUM3, PRRX1, DNAJA1, CWF19L1, NUDT21, GRHL1, EXOC5, EHD2, AEBP2, ARID5A, BIRC5, ASS1, GEM, PTPN11, KCNE4, USO1, HIP1, NFATC3, ATP6V1F, ASXL1, ECPAS, GK, RASGRF2, CTPS2, FSCN1, MLKL, MYBL2, SLC30A6, TKT, ATAD2, RBAK, EIF2S2, HOOK3, CCT7, UBE2S, PSME4, FCHSD2, ROBO1, SEC22A, GTF3C1, SLC9D1, ADPRH, CDKL3, CSF3, LRIF1, BAIAP2L1, TMEM45A, SHISA5, RANBP9, LACTB2, GEMIN5, POT1, GUCY1A1, VGLL3, DIPK2B, MINAR1, ZFP36L1, ELAVL1, P3H1, TACC3, AFAP1L1, SYMPK, SMARCC1, TMEM167A, JAZF1, ABTB1, HSD3B7, PFKFB3, IL33, ACO1, RUVBL1, TOMM70, RAD50, ZNF142, HIVEP2, GPHRB, NTMT1, GGCX, ABLIM2, RASL11B, TMEM17, ST3GAL2, NCALD, SORD, RC3H2, DCAF1, RFC3, ORC5, COG8, KPNA1, ARHGAP29, EFTUD2, CHAC1, ADA, CFB, GPX8, RNF114, CKLF, BDNF, SF3B3, HSPA13, MAP2K1, RHOJ, FLNA, PRR16, AARS1, NREP, ADGRL4, POLR2K, RASL12, PALMD, UTP14A, KIF23, TTLL4, PIBF1, CAND1, CCN4, TGIF2, SAMD8, TTYH3, CXCL16, AP2B1, PAM, SCD, IGF2R, DLGAP4, RAD23B, DNAJB11, MMP1, SNRPC, NCAPH, RHOBTB2, MMP12, LSM12, LDLR, HMMR, RNF213, MTFR1, PSMB1, SCARB1, CRY1, NAA20, GPN3, ZNF503, FCN3, AMZ2, TMEM154, MFRP, GNL3, NMB, CEMIP, BABAM2, BAG3, PARP14, BNC2, ZNF197, LMBR1, PTPRG, SHB, ELOVL5, SMARCA1, SLC17A9, ECM1, FBN1, NMD3, NIBAN1, MTHFD1L, PARP1, CAVIN3, LAMP2, PSMC2, CDC25B, LRRC73, EIF3J, TIMM29, USP10, SEC24A, KDELR1, SMC1A, PNPO, DERL1, ZC3H18, PTPRM, PDZD8, COL1A1, UTP18, CHST11, DNASE2, RAI14, PTGES, UTP4, COL5A1, P4HB, KIF5B, BTF3L4, PODXL, BACE1, THADA, TMEM135, KLF7, VCP, SRF, FCGR3B, COPS6, GLUL, SLC6A1, LAMB2, SEC23IP, NCAPG2, AEBP1, RAMP3, ADAM9, MAP4, KIF3C, PEDS1, CAV2, PHF19, SLC6A6, TOP1, DNAJB9, F2R, AZIN1, C1orf198, CARD16, ANTXR1, TPST2, HLX, SGTB, PALM2AKAP2, MYDGF, TEAD1, UBE2L6, SNRPD1, PDLIM7, CREM, SLC33A1, MPZL1, NEDD1, PPP1R3D, MYO1E, INHBB, ZEB1, SLC48A1, CCDC6, MSN, SLC7A14, MATCAP2, PLOD3, AGFG1, EMC1, PMCH, HTRA1, SEC31A, TIMP1, C4B, CGREF1, ZC3H12A, HS2ST1, FYTTD1, YIF1A, ETS2, TEX10, HELZ2, ALG2, ANGPTL2, RNF187, MAD2L2, AAAS, METAP2, KIAA0319L, SYPL1, LDLRAD3, RTEL1, NUP93, TRIB1, NUP58, ENOPH1, POLR3H, BCL6, C4orf46, SERPINE2, BCL6B, PGK1, PRSS22, LZTS1, TRIB2, SIGMAR1, EBF1, WASHC4, TUBB, ADAM12, MACO1, CCT4, PTK2, HIF1A, SLC38A2, GALK2, SEC11C, UBXN4, POLR1A, WBP11, CDH6, MCFD2, STARD13, GRIN2D, AP1S3, RNF13, PSME3, ITPR3, ATP11A, HNRNPDL, ABCF1, EIF5B, IDE, DIS3, MYL9, TNFAIP1, ZNF107, TMEM214, CERS2, MKLN1, PAK2, SACK1H, PUM1, IRGQ, MTMR6, CSPG4, TSEN15, AP1M1, LYRM4, SSRP1, NAP1L5, PLVAP, TAFA5, SOCS1, CHST7, COPA, WNT2, SLC15A4, DRAM1, QSER1, KPNB1, CREB1, IFFO2, ANGEL1, PRPF4, RNF149, EIF3A, CEP170, ZNF469, COL12A1, CXCL3, RILPL2, ANP32E, ALG3, DAPK3, DAG1, SLX9, SLC1A4, SLC25A37, NKD1, IGFBP5, MMP10, POLB, PAX8, SERPINH1, CCDC88A, PSMB9, RBPJ, HMGB1, HGSNAT, HGF, TMPO, GPC4, CRIPT, IL15RA, TXLNG, GLA, TC2N, G6PD, MRPS23, NMT1, TRIP12, HEY2, GLB1, MTAP, RPAP3, BMAL2, CDC45, CD81, COPS5, PIK3C2A, B4GALT3, POLR1H, CXCL2, CDR2, SLC39A13, CDK5, ERC1, ENTREP3, NAA15, LHX6, PLEKHG2, SEC23B, SPON2, PSMB2, SDHC, ENG, DNAAF11, SLC52A2, TFDP1, CBR3, IQCJ-SCHIP1, JCAD, MMP19, YAP1, ST3GAL1, SULF2, BRD7, GORASP2, STS, KIF1B, PPA1, PKN1, NOMO3, SPTBN2, BOP1, DESI2, KLHL21, HSPA4, BMP7, TMED3, ZNF496, GREM1, GTF2IRD1, LRRC41, NUP160, PLXND1, CLSTN3, MAPRE1, RAN, MINDY3, PARN, LRSAM1, FGFR1, RIPK2, KCND3, MSANTD3, TRAF4, PKMYT1, TGOLN2, PAIP1, FOXQ1, UBE2H, CHDH, DNAJA3, GTF2I, CTNNAL1, DNAAF5, HECW2, SLC7A5, RBM15, MAP4K4, HPS3, TM9SF4, RAB31, TMEM39A, FANCI, TTC7B, AKAP11, FMO3, MMP2, FCN1, CASP1, UBR5, NFXL1, PRMT5, CPD, C2CD4A, TNFRSF6B, CTSK, COL8A2, ORC1, C1GALT1C1, UEVLD, ASPH, ZNF281, PHF21B, UBQLN1, EPRS1, RPE, PSMA3, RRM1, GPCPD1, LRCH1, APTX, FZD3, CRTAP, MTCL1, DEGS1, NUP62, EHD3, USP39, PDGFRB, ZFP69B, C1R, NPM1, SLC7A8, WNT5A, HIVEP1, TFRC, KCMF1, DHX40, BMPR2, DLL3, PYCR1, MAFF, GLG1, IKBIP, WNK1, TMEM109, RITA1, SPHK1, DEF8, ROCK2, PLS3, LIMS1, ZNF189, SEC61A1, IFRD1, RSL24D1, B3GLCT, BEAN1, MZT1, ACTA2, LPCAT1, RAB29, CCT8, ITGAV, RCN1, NOLC1, GPT2, EBPL, SNRPD3, NFIB, UGGT2, RBM28, HAUS7, RGS5, TRPV2, NUAK1, NFE2L3, NUP50, MED25, OGFOD1, GPRC5B, ZBTB33, ZCCHC24, RHEB, NUDCD1, ZNRD2, CSTF1, MAPKAP1, RECQL, XPR1, COG5, CCN2, ATP6AP2, ST7, LARP4, S100A9, MAN1A2, ZHX2, DNAJC10, CSNK1D, VCAN, FSTL3, LCLAT1, PRRC2A, CDH5, TOR3A, LRRC8C, TOP2A, GNG11, DCAF13, HTRA3, EIF2AK2, PDGFB, FAM199X, HSPH1, COL8A1, AGO2, AREG, SLC25A32, PHC2, TFPI2, KCTD3, SLFN5, CHST15, C4A, KCTD14, FGF2, PSMC6, XBP1, RECK, DUSP14, CARS1, ERLEC1, PIM3, TREX2, TMEM204, IFITM1, SAP30, RAC1, STXBP1, PLSCR3, C1QTNF1, RLIG1, ADK, CNOT9, PDPN, MACF1, CDC123, BBLN, SKIL, LMAN1, OSBPL8, SNU13, AGAP2, SEC16A, PWP1, ITGA2, SERP1, ANGPT2, CENPW, TNFRSF4, SOX18, RUMY3, SURF4, ATP6V1H, UBA1, TGFB1I1, DIAPH3, ADSS2, POLD3, PMAIP1, LARP6, CPXM1, RUNX1, MAPKAPK2, ZC3HAV1L, MED10, GAL, LMCD1, MACC1, PTHLH, BZW1, NOAZFP, PRDM11, RGS16, PARVA, PGF, INPP5D, EHBP1, IER5L, FHIP2A, MFSD6, C1orf216, ZNFX1, SPIRE1, ARID5B, YAF2, CPSF3, PPP2R5C, NECTIN2, DNAJC12, ENY2, SOX9, EML2, SND1, CDC42SE1, CD82, CA13, IPO7, AIMP1, EPHA2, POLR1D, GFUS, SESTD1, PLPPR2, LONP2, MTDH, PLAA, APLN, SH3TC1, TBC1D15, VASN, CORO1C, ITGB1, CD248, CBFB, TNS4, CCND1, PNO1, FAM53B, CCT3, RPN2, LGALS1, ARPC1B, IFRD2, POLR2C, EXOSC3, MPDZ, FAM110A, PI4K2B, IRAK2, RAB3D, C8orf76, CAPRIN1, SEH1L, PIGT, ADAM15, ATG101, ZG16B, AMBRA1, DESI1, ECSCR, NOMO2, NEIL2, TBCD, ERG, GPAT4, REST, FXYD5, TRAM1, SCLT1, NR2F2, HDAC7, MICALL1, ZMYM2, CYP39A1, TEAD4, EMCN, LPIN1, ABCE1, LOXL1, LYN, SCHIP1, ELL2, TMA16, FANCB, FAM241A, ZNF207, ELOVL3, MTHFD2, EXT2, PELO, SRD5A3, UBR3, RRP1B, PAPPA, SOD2, PRAF2, VWF, BAG4, POLR3C, JARID2, LAMA4, RASAL2, USP28, ANXA1, TMEM64, PLK1, GOLT1B, COL6A3, PPIF, ACTN1, MRPS17, KCNIP3, PPP1R18, CXCL6, CR1, PGM3, LRP8, KIF21B, FCGR3A, FBXO6, SNX29, SRPRA, SHCBP1, MAP3K8, TASOR2, HEATR1, SELE, ERCC6L, ARL5B, CHPF2, FNDC3B, OSBPL3, FAM219A, GMDS, EOGT, NXN, XRN2, MCM10, CDC6, ERCC3, SHH, ESM1, ECT2, AMOTL1, RANBP2, E2F3, APOLD1, ELOC, SLCO3A1, ERFE, IQSEC1, PDP1, WWTR1, STX6, OAZ2, CXCL1, NUP98, CRIP2, AMOTL2, PRPH, DNTTIP1, ANXA6, KCNE3, WAPL, SPNS2, API5, NFKBIE, CHPF, TLR4, KPNA4, PLA1A, ANO6, FLT1, KIF14, BCCIP, PUS7, REG1B, TCIM, WRNIP1, ZBTB41, GPR176, NUCLEOLIN, CEBPB, UBE2W, PMEPA1, LMF1, LIPG, ITGA5, TLCD3A, GABPB1, CCT2, TCF4, IL24, NUP210, PHLDA1, SLC16A10, TNFRSF10B, GSDME, CAVIN4, VEZT, PDGFRA, PSMD12, EPDR1, UBAP2L, BGN, THY1, NCOA7, MYCT1, HNRNPD, AHCYL1, MEAF6, TUBA1A, EGFL8, PARP9, CDK4, IARS1, R3HDM1, LATS2, SPRED1, KCTD11, KCNN3, TMTC3, CSNK1G2, SP5, DPYSL3, CAMTA1, GBP1, NKAP, SNTB2, ARFGAP3, RBBP6, CIT, TNFRSF12A, PMM2, RAD54L2, AHDC1, NUB1, JMJD1C, IGFBP7, PRUNE1, CD40, MSI2, GNB1L, TRIP13, KTI12, TLNRD1, SRPX2, SEC61G, ATRX, MKI67, PECAM1, LRRC32, CCL20, FKBP10, E2F6, DCAF7, OGFRL1, MRC2, MED27, CDK1, MSH6, TRIM16, TAF1A, ADAMTS1, CXCL8, CCDC3, ACP6, ALPL, KDELR3, SSR1, MORF4L1, RPRD1A, SNTB1, STAT1, TIE1, SLC5A1, LOX, DTX3L, IL23A, TGIF1, TCEAL1, ATIC, HYOU1, FOXK2, HACD3, PITPNA, CFAP92, TMEM185B, SAE1, SLC35B1, AJUBA, NOTCH4, PKM, ZNG1A, MPG, RNMT, SSB, LYPLAL1, STK3, ARL1, MCAM, CDH11, PICALM, SRM, ADGRG5, MYO6, DUSP3, CD1E, LDB2, HNRNPF, KPNA2, CPT1C, WARS1, PPIL1, SUV39H2, NOTCH3, ADGRF5, PFKFB4, SMOX, GNS, ELK3, SRXN1, ATP13A3, SWAP70, SLC2A6, PPM1F, BFSP1, TCF3, CD93, MMP14, XPO4, PHTF1, E2F5, COPB1, ISG20L2, DEPP1, RRM2, FILIP1L, PGM2, NUDCD3, PPRC1, BCAP31, MNT, PDF, MYCBP2, UBALD1, LDHB, DARS1, BARD1, CD34, AKIP1, LAMP3, RFTN1, PCBP1, HS3ST3A1, AGAP3, CPNE1, CRTC3, NBN, BACE2, RARB, NOX4, ETF1, YTHDF2, DDX28, SSX2IP, CD44, YBX3, RAB34, HBD, CADPS, CSRP2, AVL9, RPS6KA2, DDI2, PI3, FADS3, CRIM1, TMEM263, MTHFD2L, TMEM184B, UBA5, FGF18, ASCC3, MSX2, ADO, PSMD4, ACSL4, TRO, CALR, TM4SF1, ISG20, DBF4, ECHDC1, LRP11, KCNJ8, CIBAR1, HKDC1, RLIM, DDX50, CAV1, SEC63, FSTL1, KLHL42, TAF2, RANGAP1, TRAF1, DDX20, CDC42EP2, LARP1, GJC1, IFI16, VNN1, TM2D2, NDC1, WFS1, CYYR1, MYH10, PJA1, ANXA3, NT5DC2, NTAQ1, DOCK9, COL4A2, EIF4G1, CDK14, SLC39A10, SLC7A1, SYNGR2, KIF2A, INSIG1, SRPK2, CABP4, PRKDC, DNAJC5, HBS1L, DCUN1D5, ETV6, INTS13, REG4, ENC1, PTPN12, TMTC1, TBC1D24, PIGA, ANAPC10, TM4SF18, TMEM158, TRAF7, PREB, PDIA6, ZFP1, SLC16A4, ITGA1, TNS1, CSE1L, DLL4, URB1, FBXO21, PIK3R3, ATG2B, PTPMT1, TEAD2, RBPMS, KLHL5, CXXC4, RIPOR1, VARS1, CTPS1, STC1, CSNK2A2, TUBGCP3, SLCO4A1, MFSD12, MFAP2, TPX2, SHKBP1, TMED5, LPAR2, GYG1, NUP205, C1QTNF5, MTPN, TARDBP, PIGX, KIFC3, MTFR2, FANCF, BPNT2, SRP72, IPO11, ERCC4, PARVB, PPM1H, DIAPH1, GUCY1B1, INHBA, DPF2, ANKRD11, CDC25A, FAM89A, PCDH7, GPAM, RNF113A, DPY19L1, SSBP1, EPB41L2, MCTS1, TCFL5, ACKR3, NEK6, KCNK7, AGRN, DKC1, HPRT1, TMOD2, ABCC1, GALK1, PSMD1, UBFD1, SLC41A1, ANKRD17, CUL4B, IFITM3, LURAP1L, BID, ATP6AP1, PKP4, PPFIBP1, TSR1, GSPT1, TUBG1, SULF1, GART, NELFCD, EXOSC7, FAM167B, SPCS3, BOK, VIRMA, ARFGEF3, GID8, TMEM132A, BET1, IL21R, MCMBP, SLC4A7, NCDN, DONSON, C11orf96, ABI2, S100A8, RGCC, GCSH, CD55, TUBB6, CLDN2, ZNF215, GTPBP4, S100P, BCAT1, CCT6A, STRAP, STAT3, THOC3, BUD23, PRXL2C, DR1, ARL3, WDR5, SMS, LOXL2, CARD6, GJA4, CCNO, BAG2, MALSU1, MAGED2, COPS8, POLR1F, RRP12, SUB1, DXO, CLIP1, CDK7, CBX8, TPM2, BASP1, DNM1L, CAVIN1, ANOS1, AGTRAP, PLEKHG1, DCTD, TMEM92, ME1, PHKA1, ALCAM, TMEM161A, DUOX2, IFITM2, CCDC85B, ASAP1, TGM2, HSPG2, APOL1, PLAU, PML, SLC35A2, NME1, TGFBI, PGD, NPC1, AMMECR1, CTHRC1, HSPB8, PATL1, HK1, ADAMTS12, STAU1, GNA12, OLFM4, PHF20L1, UBE2V2, ADGRG1, TBC1D8B, CFAP300, MRPL42, FOXM1, ILF2, CDH3, PAICS, GOLGA6L4, CHRNA5, MAD2L1, AIDA, CSTF2, GHRHR, RPAP2, MARK4, CD276, CDK2AP1, SHANK3, IER3, IFIH1, SF3B1, TSPAN18, TRIM37, ATP6V1E2, ALG8, HIVEP3, NUF2, ADAMTS9, GLYR1, MORC2, ARMCX6, CCNB1, NOL10, KIRREL1, TFDP2, HNRNPC, C4BPA, ENPP5, UXS1, NEBL, ASPN, NOMO1, UTP11, LAIR2, ESYT2, ENO1, PTCD1, ABL2, URI1, PNPLA8, RASIP1, TMC5, AASDHPPT, FKBP11, ARHGEF10, HEG1, DUSP10, BCKDK, ATP6V1C1, CLDN12, PTPN14, CALD1, JAG2, S1PR1, COL3A1, GLRX3, KLHL35, PSAT1, CBX3, UBR4, ZBED2, USP14, APLNR, MEIS3, RTF2, ARMCX3, CLCN5, STOM, FTSJ1, KLHL29, VANGL1, SPRY4, COPS2, ANKRD22, GTF2E2, SMARCA4, VKORC1, B3GALT6, MAFG, GMPS, CAMSAP2, TPM4, EIF5A2, HNRNPUL1, CBX4, RBMS1, SPG21, TRAM2, PXDC1, FCGR2C, YME1L1, COPG2, R3HDM4, CLEC14A, RAE1, SERBP1, NOB1, ENAH, XRCC5, RASA4, ADM, DHODH, BLMH, UGGT1, ARMC9, ZNF146, PRR7, CCDC167, LILRA2, HSP90B1, RSL1D1, TRAPPC9, VKORC1L1, YWHAG, ODC1, C2CD2, ZNF593, SLC3A2, REG1A, SARNP, NRDC, APIP, TBL2, ZNF267, MMRN2, PRPS1, UCHL5, ZYX, PTGS2, PITPNC1, TBC1D16, NPHP1, CHN1, CNN2, CHSY1, LPGAT1, CTNNB1, LZTFL1, CHST3, ROBO4, NMI, UBA6, RTN2, DDX21, S1PR3, SRP68, MAP2K3, RNF8, DYNC1H1, DMBT1, RFC1, MRPL50, NOL6, TGS1, IFIT3, LONP1, CBX2, ARAF, COL18A1, ALDH1A3, NDST1, RABEPK, PRKD3, SAR1A, SOX17, COL1A2, OSMR, DCPS, CNPY2, ASNSD1, FST, MAP1B, SFXN3, ATP2C1, PSMD5, LIG3, PLAUR, PRKAR1A, TAGLN, BHLHE40, SLC1A5, RCC2, NID2, COL5A2, SKA2, DDX18, NRP2, SIGLEC9, TNRC18, IFT81, XPOT, RELA, TRIM27, DDX23, ITGA6, ADRM1, FJX1, NPRL3, B3GALNT2, RINT1, CDCA5, HYAL1, RBM33, DHX29, RAB22A, RUMY2, ECD, SOX7, DCBLD1, BUB3, ALG5, PRDX2, LPCAT2, ALG9, PPHLN1, ASPHD2, WDR26, ANAPC1, SLC2A12, PTRH2, NFKBIZ, HSPD1, PRAME, SERPINA1, MBTPS2, ACBD6, TTL, DNAJC2, ADAMTS2, HMOX2, TUBA4A, CCDC86, CKAP5, SYNCRIP, SACK1D, CBFA2T2, ANXA5, MGP, HM13, TIMP3, S1PR5, CDK12, TFE3, NCS1, SLC35G2, CDC37L1, CEP55, COL4A1, DEK, NUS1, ERGIC2, CEP350, ABHD2, EXO1, LYSMD2, TFPI, EIF3B, NUP37, CD47, LCN2, ZNF697, SFRP2, QKI, CGAS, LAPTM4B, DGAT2, SETD7, FAM91A1, AKIRIN2, LRRC20, UTP14C, NOP2, IDI2, ATR, YTHDF1, S100A11, CALU, PXDN, VEGFA, CKAP2L, DIMT1, DNAJB6, RAD18, BRD3OS, MORF4L2, MAP4K3, PCIF1, CIMIP2C, CMTM8, AMPD2, CHI3L1, ICAM1, KBTBD2, TUBB2A, TUBB2B, PSMD11, CXCL5, RLF, LIMK1, GALNT14, PCMT1, METTL5, SLC35B4, CDR2L, RUMY4, UBLCP1, NUP155, LUM, IL6, ADGRA2, ASPHD1, MAP3K20, POLR3E, INTS14, BRIX1, PSMG3, CENPN, GPHRA, SMC4, POM121, ITGA11, PPT2, PABIR1, NCAPG, CELSR1, MRPL17, PLEKHS1, LTBP2, EIF4EBP1, PTK7, EMILIN2, KIAA0930, BRCC3, PRIM2, TMEM165, RAB23, THBS2, PDCD11, TNC, RFX5, GALNT2, GNL2, NUDT5, CCNC, EGFLAM, CREB3L2, PLXNA1, CFI, CACYBP, ARL5A, YARS1, SH3RF3, ACVR1, DACH1, DDX3X, DHX9, RACGAP1, OTULIN, CIAPIN1, SSR3, SLC39A6, EVC, KARS1, SRSF10, AURKA, PRRC2C, DDB1, NAMPT, PHF13, TIMP4, DENND5A, CFAP36, PRDX4, VASH2, APCDD1, RNASEH2A, RAD54B, CAD, WASF1, BUB1, GNG2, ACLY, ZFX, KIAA1549, SERPINE1, HOMER1, NACC2, CANX, C4BPB, TRRAP, TOMM34, LAMC1, SLC7A11, ARPC5L, CDC27, DLC1, PYCR3, TRIM47, NT5DC4, IDO1, SEC22C, NOP9, MLLT11, GJA1
